Source: Rummagene, which extracts columns of genes from supplementary tables. Genes are given as human symbols even where the study used another organism, and not in the table's order.

Genes (6): NR2E3 CRX OTX2 RORB NRL THRB
Column: v1.xml-Table_1-Gene

Paper: PMC11346175
